Gene lists read by software from the paper's tables and supplementary files (Rummagene). Names were converted to human gene symbols, whatever the organism studied; row order is not kept.

Genes (1846): RTN4RL1, CDKN2C, FGFR2, FAM86B1, TNS1, COL4A6, GABRB3, PLXNB3, GHR, PDK2, CD36, NTRK3, ATPAF1, WNT11, ALDH6A1, GPRASP2, QDPR, TPD52L1, NMUR1, PHOSPHO2, PLEKHA4, RASL11A, ROBO2, PLIN5, PALMD, CADM4, LARP6, HRCT1, DNAI7, TINAGL1, ZNF358, KCNB1, AFF3, OPTN, HIBADH, ZFYVE21, GNAZ, RERE, NRN1, MAPK10, WFS1, SLC16A11, AFF2, PDE3B, TTLL7, ARL2, MT1X, FSTL3, SLC7A4, LPIN3, SOWAHA, SPX, ZSCAN31, TENM1, PLCXD1, LRRC1, SEMA3A, MLIP, ACSL1, LRATD2, FMO2, BMPER, DSG2, WWOX, PCYOX1, TDRD5, ECM2, DHRS12, TTC28, SOBP, PCK2, LRRTM2, SEMA3B, GPR146, FRMPD1, GPRASP1, RXRG, PLA1A, ATP23, ZIC4, MPIG6B, CRABP1, IL11RA, MAN1C1, BANK1, FITM1, IL17D, SLITRK4, PCDH9, SMIM19, FAM53A, PJVK, MYZAP, FBXO31, PHLDA3, ATP6V0E2, CLDN11, SCN7A, RIPPLY1, SLC16A7, S100A10, IL12RB2, PRDM11, SMOC1, UBE2D4, FAT2, CES3, CYP11A1, PEMT, CCDC68, ADPRHL1, AKR1C2, TMEM120B, DNAH9, SIX1, GAS2L2, DBI, HOOK2, FNDC4, SLC25A23, CDNF, FAM240C, FAM149A, HYKK, ALAD, GPR17, TECR, POLN, UGP2, MCAM, GPR158, FHIT, RXRA, CCDC17, DMGDH, RHBDL1, ETFB, MAPK8IP2, KLHL25, MYOM2, ZNF205, SLC14A1, KCNK15, SYNGR1, THEM6, CHRDL1, PARD3B, BCAM, CMBL, THNSL2, TPRG1, ADAMTS15, NPY5R, AADAC, NGFR, FGF14, ARHGEF26, NUDT8, PPIP5K1, GPRC5A, CIB2, AK4, SLC25A51, SYT15, FASN, HSPB6, RUNX1T1, POLR2E, SLC4A4, ALDH1L1, ADRB1, ABO, APOD, CTSF, HACL1, SGK2, DHPS, KIF1C, THSD7B, C14orf180, CAV2, CIMAP1C, SPTBN1, TMEM178B, LILRB5, GPT, PAPPA2, GABARAPL1, PLPP3, NPC1L1, NAV3, TMEM135, SHISA6, EPHX2, AVPR2, MMP28, MPST, NACAD, SFTPD, SCUBE2, LYNX1, FREM2, GABRE, GADD45B, SORBS2, PLIN1, HRC, ANKRD53, TPRG1L, KATNAL2, DECR2, PIK3IP1, HEPACAM, PRXL2A, MAS1L, ABCC11, DDR2, SRL, PLAAT5, ANGPTL8, BDH1, OBSL1, FBXW4, FOXP4, TTLL10, IGFBP5, HES5, ST6GALNAC1, FXYD1, GPX3, LDHC, LRRC51, SP5, FBXO44, CD151, LONRF2, PICK1, TKT, RETSAT, KANK2, CDH20, BCAP31, RHCG, LIMCH1, RAB3C, MROH8, MAP7D2, HSPB7, TSKS, PODN, SPPL2B, PTPN3, FOXI2, NLGN1, GPATCH11, ALS2CL, PLA2G2A, PHKA2, DBNDD1, SLC2A11, CCDC178, KBTBD3, MAMDC4, GLI4, ABLIM1, ALDH5A1, TNXB, CYP46A1, EZH1, CRLF1, TSPAN1, ATP1A2, SCD, CABLES1, PWWP3B, KLHL31, ZNF423, OPRK1, FABP4, INSYN1, RHEX, YJEFN3, TSPAN7, GABPB2, STOX1, BCL2, EGFR, PYROXD2, TMEM88, TCTA, HSPB8, GREB1L, ANGPTL1, RGL3, PECR, CIMIP6, JADE1, EPCAM, ALDH3A1, THRB, GABRA2, FAM234A, CBY1, EIF4E3, DHRS3, HK2, ANKRD24, ZNF135, SLC2A4RG, SCGN, BCL2L13, AGBL4, ACOT1, CKMT2, PGA5, RGS9, STYXL2, LRRTM3, RTN3, ACKR1, ECH1, PDHA1, JHY, DNASE1L3, SUN1, PGR, NXNL1, RGMA, C1GALT1C1L, NMT2, PLAAT3, DDR1, VAMP2, HSD17B13, CCNP, ANKDD1A, TCAP, IL17RE, VLDLR, NUMBL, LRRC39, KAZALD1, CMTM8, ENTREP1, ANG, ZDHHC11, CERS4, TACR1, NMB, FGF18, ACAA2, AMIGO2, SMAD6, CDHR3, LGALS12, TNNC2, CA3, ANKEF1, PBX1, KLF15, FITM2, STAT5A, CHPT1, CASZ1, SPTBN2, DKK4, DCLK1, ZNF575, PEX5, PDE11A, CIDEC, C3, C7, TUBB2B, TMEM132C, CCDC183, ATOH8, KRT222, GRK3, TMEM53, SLC2A4, CNOT12, AKR1C1, LRP3, DMD, GARNL3, TCF23, CDKN2B, KCNA4, MEOX2, GLP2R, CD99L2, PLD6, KANK4, AIG1, C19orf12, CAV1, BCAT2, TRABD2B, CDKN1C, AQP7B, AKAP12, ATP9A, NKAPL, NPRL3, PARP3, MAPT, GPBAR1, PPP1R16A, CDH12, C1QTNF9, OPLAH, SLC16A14, TLE2, CTF1, TIMP4, PIGP, BTNL9, SORT1, SEC14L5, GRIK2, EBF3, STK39, SLIT3, TOM1L2, ACOT6, AMIGO1, LTBP3, HOXA2, STX1B, CORO2B, TMC5, MYL5, GFOD1, ACSS3, ETNK2, MEGF8, FRA10AC1, MMP24OS, GJC3, LRRC34, SLC26A7, CNTN2, BTBD2, CTIF, ADCY5, C16orf86, PPP2R5A, EPHB6, GRB14, TMEM80, GRM7, GATD1, SLC6A8, NHERF2, FAM107A, GGT7, PLEKHH3, ZNRF3, MISP3, HOXB2, TPO, EHD2, MAP4, EPB41L1, NDUFS7, TRPV1, COX7A1, EXD3, ACSF2, MYO5C, PALM, NATD1, GPD1, HDAC11, ABCB11, KLHDC7A, PDZD7, DEPP1, TLCD4, FZD8, CALN1, DECR1, MEST, EMX2, S100A13, OSCP1, PRR15, HP, MGST1, MPC2, CFAP70, EBF1, TNRC6C, PCP4L1, PER1, MESP1, PYGL, NR1D1, SNED1, ANKRD33B, GPR62, AQP8, CS, APOL6, PC, LRP5, ZDHHC11B, FNDC5, LEP, GPAM, SIRT3, FAAH, ELN, PLEKHF1, MAOA, NPAS3, LRRN2, MEGF6, BTBD6, DEFB124, MTFR1L, SULT1A2, SORBS1, RYR3, RRAS2, SKIDA1, DHCR24, SERPINF1, LYSMD4, ZNF385C, MAP6, LHCGR, NXPH3, AACS, ZNF396, ALKAL2, SOX15, LDOC1, SCARB1, IGSF9B, FAM184A, EFHD1, BIRC7, SC5D, LDHB, ALDH4A1, OSR1, CYB5R3, KLF8, CYP4B1, PTPRQ, TMEM37, TSTD1, MDH1, MXRA7, NEK5, NAALADL2, TMBIM1, SOX9, ADAMTSL4, TUBG2, PPP1R1B, FAXDC2, PKP1, TMEM129, PCK1, LIMS2, SERPING1, NT5M, ANGPT4, GRIN2C, CARD10, FRY, AOX1, LCN10, CYP4F12, CALB2, BOK, ADSS1, TMEM35A, FAM13A, SH3BGRL2, EHBP1, TNS2, TLR3, MGP, SPTLC3, CSF1, ARHGDIG, LINC02798, DMTN, CECR2, GSN, VEGFB, CIRBP, RGN, IZUMO4, ASPH, IGF1, GDF5, HMCN2, PPARG, IQSEC3, MYH11, PEX11G, PHF7, ITGA7, CLCNKA, SPTAN1, SMIM10L2A, ZCWPW1, AOC2, PLD5, TMEM220, CCDC24, PPP1R36, ROPN1, CAVIN1, TMEM8B, ACSS2, PARD6A, ECHS1, CUTC, HSPA12A, SIRT5, ANKRD29, GPR88, RIMS2, CHKB, SOX6, SLC29A4, TMEM225B, SYNM, LPL, CGNL1, FPGT-TNNI3K, CPA2, PTGER3, GSTM2, PJA1, PTCH1, PBLD, PTPRT, CLEC4G, AQP1, RHOXF1, OR2A7, SLC15A5, SUOX, PATJ, HOXB5, ANKRD40, GPRC5B, SEMA6A, MAPRE3, SLC22A12, AIFM2, SPTBN4, ECHDC1, PCYT2, BTC, POU5F1B, ITGB4, NMNAT3, FYCO1, PRPH, RGS22, TMEM25, ITSN1, RND2, USP30, LONRF1, DAPK2, CMA1, NECAB3, S100A1, HMGN5, RBP4, CYP4X1, SRCIN1, MFAP5, MPL, KLB, OSGIN1, TSC22D3, GRIN2B, VKORC1L1, DBP, DHDDS, ENTPD2, RPS6KL1, IMMP2L, ABCA5, STPG1, CCER2, CLMN, SSC4D, JUN, SLC19A3, EML3, POLR3GL, GASK1A, PCOLCE2, RPH3AL, RNF208, NOXA1, CNPPD1, ARHGAP20, C1QTNF1, DCXR, JPH4, AKAP1, TLN2, BEND5, HOXB7, KLF4, GATA2, PLCD3, GRTP1, FDFT1, HOXA3, CLTCL1, DNAJB1, HAPLN2, TMTC1, FZD9, SYN2, HBA1, AASS, AGXT, CPB1, MAGI2, THBS4, MYMX, SLC25A1, HABP4, C16orf89, G0S2, GNAI1, RNF150, RIDA, MINDY1, TTPA, NOL3, MOCS1, ACAT1, TSGA10, PLA2G5, DCX, OR2W3, MYO1H, ENPP2, ARHGEF16, CFAP91, ANXA3, ADRA1B, ARHGEF40, GPI, SIK2, GLYAT, CRAT, RGS6, XG, SYP, RDH10, DUSP4, C15orf61, INF2, ASAP3, ADAM33, UBE2L5, AKNAD1, TOB2, PEBP1, CSPG4, PNCK, MFAP4, MYO15B, TMEM175, FN3K, HOXA5, TUBB2A, AOC3, PNMA8B, CD81, CEBPA, ARHGEF4, NYAP1, DLEC1, HOXC6, COBLL1, PLEKHA6, CIDEA, NTRK2, CYP2A6, THYN1, DHODH, ITPK1, TPSB2, TLE1, CD248, LTF, MAN2A2, AAMDC, MECR, GSDMB, TYRO3, C6orf141, CTTNBP2, IFI27, PKD1L2, PYGM, SLC14A2, NR0B1, TBC1D13, ESYT1, ABCA6, RASL10B, ZCCHC24, EHHADH, BPIFB2, HADH, HAGH, RADIL, LAMB3, SHMT1, SPAG16, TK2, CHL1, EEPD1, FGFBP2, ACVR1C, ERICH2, GIPC2, RASD1, PRR36, DUSP22, CASQ2, PLEKHH2, TCEA3, SVEP1, MAP1LC3A, ADIPOR2, ABHD12B, DENND2C, MYH14, NOSTRIN, GAMT, LRIG1, PROKR1, LRRC75B, POLR2I, IQCN, CHADL, APMAP, HOXB3, ABCA2, CCL28, ACOT4, MTARC2, ACOX1, C11orf71, DOCK11, HSF4, PHF24, FAM228B, RBPMS2, SLC16A2, REEP2, ACADL, SEMA4F, CX3CL1, MACIR, TIMP3, ERVFRD-1, PDE9A, ADCY2, FAH, AQP4, FRS3, MZF1, FREM1, GCSH, TXLNG, TYSND1, ISM1, EMC3, RNF125, POMZP3, FAM47E, CMYA5, LAMA3, SLC34A2, PEX14, STARD9, PHYHD1, PPL, VEGFD, MARCHF2, HDDC3, ID4, C17orf113, CD200R1, CEACAM19, LEFTY2, CFAP263, M1AP, ZNF704, GREM2, MFGE8, FGFBP3, GPR153, AP3S2, PKDCC, MLPH, TFDP2, CCDC106, PGCKA1, CYSRT1, PROK1, PLIN4, EVPL, MMP15, RET, GCDH, SRPX, IGFN1, CCDC92B, TBX5, PPDPFL, DEPTOR, ZNF219, CNTFR, RASSF10, SEL1L2, ME1, STBD1, AMY2B, MYCBPAP, F8, FIGN, CCL14, HOXC8, LIFR, HECTD3, IGSF1, SMOC2, FGF13, MATN2, OCEL1, TRIP10, ACOX2, AQP11, NFIC, ADAM22, DMRTA1, HOXB6, TM7SF2, COA8, ATP8B4, PLCD1, C1QTNF4, CEP126, MACROD2, GCHFR, DRC3, DCAKD, HSD17B8, LGALS3BP, LSR, ZFP2, CFD, PXDC1, PEBP4, PODXL2, REEP1, C1orf115, ROBO3, CRY2, SREBF1, NMRK2, PDZD2, TGFBR2, SELENBP1, ISOC1, ZFPM2, SPTB, C1orf56, LMO1, SRPK3, TRIM45, MAMDC2, ELOVL5, PAX3, C3orf18, BST2, SEMA3G, CRHBP, CNGA1, ELOVL6, OSR2, RIMS4, MYEOV, ADCY6, SPDEF, SLC22A3, SCAI, KRTCAP3, SPAAR, EPB41L4B, ZNF541, WTIP, ATP6V1C2, LPIN1, CLMP, GALT, CYP39A1, ZNF835, KRT79, STMN2, CACNA2D1, TMEM120A, LYRM9, MRAP2, TFF3, SSTR1, RDH5, PDE2A, IRX5, NPY1R, BEND7, MRGPRX2, ABHD14B, SPATA9, RBM24, RAPGEF3, TST, SCNN1A, COQ8A, C6orf52, ACACA, PGM1, WSCD2, TGFBR3, FAM89A, SLC25A4, MOGAT1, NFIX, ABCC2, NOVA1, EFCC1, PDE8B, PLCD4, VPS37D, TXNIP, CLDN2, RBP7, MYEF2, ZBTB4, DTX1, PACS2, FGFRL1, LDHD, CAP2, SFRP1, SLC35C1, HIF3A, CCDC85A, ELMOD3, ECHDC2, RNF212, AR, VIT, LDAF1, CNFN, GVQW3, ITGB1BP1, AVPI1, STS, LRRN3, KANK3, PLXNA4, NPR1, NR3C2, APOL3, FAM3A, ADH1C, OPRD1, TRDN, STXBP1, AGFG2, PCARE, CGREF1, TRHDE, FAM181B, PPM1L, DDTL, AGTR1, BCKDHB, PCBD1, CDH23, ADAMTS13, PDZD4, GPIHBP1, NFIA, ABCC6, PRDX2, SORBS3, NCAM2, UVRAG, H2AJ, TRIM6, FAM228A, RAMP2, ABHD14A, PHYH, NUPR1, PRPF40B, TEF, MVD, FAM178B, SLC7A10, SACK1F, CLCA2, CYB5A, TRABD2A, DHCR7, WIPF3, ADIPOQ, ADRA2C, C1QTNF7, ANKRD46, ANKRD13B, GLYCTK, SLC17A7, FGF10, ADRA1A, CLDN10, TBC1D17, TCF7L1, USE1, BTD, WDR19, PTCH2, SHISA3, TMIE, NRIP2, GPR12, TMC2, NEDD4L, PRELP, GATA3, PHLPP1, AHNAK2, PMM1, NAALAD2, GYG2, EXPH5, HEBP2, CRHR2, CIMIP2B, AHNAK, TINCR, HFM1, ADRA2B, CXCL14, ANO3, DHRS1, PAAF1, GPER1, KCNU1, BAIAP2L1, AMOTL2, EPM2A, LTC4S, SCTR, PER3, ADHFE1, TDRD10, NANOS1, AIF1L, POU2AF3, PHYHIP, LUZP2, MKX, TSPAN8, KLHL10, AZGP1, ARHGAP33, PTPN20, CLDND2, PHKG1, PAIP2B, CYP19A1, SCNN1D, CLU, PBXIP1, CYP1A2, HMCES, HCAR1, PCDH19, MAP7D3, DNAH6, MYH3, FFAR4, LEKR1, MYO16, ACHE, KRT8, SYN3, SGCG, TMEM100, NUDT7, RBPMS, MCOLN3, USP18, TBL1Y, ACADS, GPRIN2, LMF1, ESR2, GLB1L2, WASF3, C8orf34, HIRIP3, POLR2L, OTUD7B, CCDC146, GNAL, SYNE2, FRMD1, SAA2, CITED2, AMOT, PLAC9, ATOSA, TTC39A, MET, ARHGEF5, INMT, MACROD1, ZNF311, FCN2, NUBPL, ZNF385B, PHGDH, PGM5, SLC25A25, BSG, VIPR1, LHFPL6, ASPA, FADS3, CLIC5, ETFDH, RMND5B, INPP5K, ADISSP, PLEKHG5, RNF112, BMP4, BMERB1, SLC36A2, EPHX1, SNTG2, CCM2L, MTIF3, LETMD1, MTERF2, IL20RB, ASS1, ACR, SH3RF2, ECHDC3, RTL9, GPT2, ITIH5, PNPLA2, MROH2A, PPP1R14A, DMPK, KLF14, NFU1, NPIPB2, PELI3, RFNG, GPD1L, CLUH, P2RX6, EIF5B, TMEM178A, CBR3, ZBTB7C, ABCA10, ADGRD1, CAVIN2, SERPINA5, LYVE1, IFT122, GDPD5, PTPRS, MRPL2, LMX1A, SSH3, F13A1, INCA1, MYO1C, CLYBL, MSX1, USHBP1, PLA2G6, MTURN, ACSM5, FOXO4, NECAB1, HOXB4, KCNAB1, PRR5, PPP1R9A, STUM, ADGRG4, DOCK6, EPB42, SLC35F1, CADM2, SLC25A35, CACNA1A, SLCO1C1, LRP1, TLCD2, TSPAN6, KCNIP2, DTNA, HACD2, ATP2B4, IRX1, HSBP1L1, LGI4, GLRB, B4GAT1, ACACB, HSPA12B, ABCA9, PDP2, DYNLRB2, WDR93, PRDX6, ACYP2, DYNLL2, LRFN4, ENPP4, EVA1C, CBX7, FZD5, PTH2R, SGCZ, PNMT, LMOD1, TBX15, KRTAP5-10, LVRN, SNX33, ZBTB16, ZNF703, ANKRD65, RHOB, DHRS11, MMD, HOXC4, CLVS1, SYCP1, ALDH9A1, ENPP3, CAMK1, COX4I2, NPIPA5, TSPAN3, GSE1, ZNF540, IFI44L, BPHL, TNMD, FBLN5, FHL1, JUND, CACHD1, MAOB, SLC60A1, FAM180B, RAB40B, AKR1E2, SLC25A33, TMPRSS5, ZMYND12, NPFFR2, RNASE4, PNPLA3, HID1, CNR1, MARK1, TCF7L2, SYNPO2, RAC3, ALX1, MYL2, EXOC3L4, TMEM38A, KLHL33, MAPK4, ACOT2, TSHR, OSBPL1A, SNTA1, CABP1, MUC20, CPA1, NTN4, NRBP2, ADRB2, FGF9, CATSPER2, HLF, CCDC80, GALNT13, HHIP, SEMA3E, COX14, TRIM55, NNAT, MPZ, ADORA1, CD300LG, IRS2, EFCAB12, CASKIN2, PLTP, DCST2, C2CD4C, VSIG10, ADCYAP1R1, CCDC92, XAGE3, RPLP2, WDR88, PEX19, SYBU, DMRT2, PIR, BOC, KIF21A, FBXO27, PDK4, ABLIM3, SOS1, NRG2, SPMIP6, CCDC107, SCRN2, GSTM5, NDNF, SBSPON, SLC27A2, NEIL1, ADCY4, RBMS3, GPX4, ABCD2, DDHD2, ADAM32, BIN1, MGLL, ZMAT1, SLC6A16, BCAR3, LMO3, ANKRD35, FGF16, D2HGDH, PKP2, SH3D19, AQP7, PLSCR4, RERGL, DLG2, ANKFN1, NCKIPSD, RAET1G, XPNPEP2, AMN, CLEC3B, REEP6, ZDHHC15, SCNN1B, HSPB3, COPG2, SCN4A, MKNK2, C22orf39, SYDE2, HMGCLL1, ENDOU, HOXA10, MAL2, CBLN1, KRT77, THRA, ELOVL7, ARHGEF37, RRAS, BAIAP3, ECI2, IDNK, CDO1, SLC25A21, GPR37, ARHGEF15, PIGZ, ELAPOR2, NPR3, RAI2, S100B, FRZB, DNAJB2, SOX13, PROM2, PNMA3, FMOD, MRAS, ALDH3A2, ROM1, RNF157, MTARC1, SLC29A2, LRRC2, CATSPERG, THRSP, PRX, ZNF514, PRRT4, ABHD1, ARVCF, ERN2, POLI, MLXIPL, SLC25A18, ABCA8, FAHD2A, EPS8L2, FGF22, MAP3K6, GOLGA8M, ISLR2, YBX2, TESK1, PRCD, TACC2, LRP1B, KCNQ4, EDN3, PLCXD3, PGRMC2, EPB41L4A, STRADB, NEBL, SMIM10, ACO1, AKT2, C2CD2, SMDT1, ACKR2, SOD3, SLC25A27, GDF10, MMP27, ABCA3, CAPS2, HOGA1, TOB1, NMNAT2, PLPP1, DDX43, CIART, CES4A, HPSE2, MPPED2, BHMT2, PLEKHH1, PLLP, AGT, SLC27A1, CYBRD1, PEX11A, HOXD3, RELN, MYL9, LAMB2, CAPN8, CLCN4, LYNX1-SLURP2, ALDH2, FOXP2, ATN1, SEC31B, SPACA9, TTC34, PPP2R1B, EFEMP1, WFIKKN1, FST, CAB39L, BLCAP, KIFC2, NUCB1, EYA2, MYORG, SLC29A1, PKP3, AKR1C3, PERP, P2RY12, EIF4EBP2, SUCLG1, AGPAT2, TCF15, SCUBE1, IGSF8, NDRG2, CHIA, PLCE1, GPLD1, CES1, ICA1, SESTD1, ADH1B, CSAD, FGF8, OXGR1, CD320, MAP1LC3C, PLEKHG6, L3MBTL1, CSPG5, CRACR2B, HOXA7, SNCG, PNPLA7, DGAT2, PHKA1, CRYAB, CALCOCO1, TMEM52, ORMDL3, TRARG1, ME3, IGFBP6, GYPC, KRTCAP2, MYOC, NUDT6, CYP4F22, MAP7, MYL3, ANK2, TPPP, RCVRN, ASPNAT, EFNA5, CCDC158, CORO6, MPV17L, SLC25A42, PRKN, SPDYE3, DDAH2, PLXNB1, NFIB, MCCC1, SNX21, TMOD1, TF, CEP170B, LTBP4, MYH7B, MYRIP, NUDT14, SLC27A3, PPP1R1A, HDHD3, ADGRL1, CILP, CAPN3, ATP1B2, ABHD15, SLC15A1, TMEM221, SAXO4, PI16, MYCBP2, ZER1, BMP3, DES, MMAB, SOD1, HSPA1B, CNKSR2, MSTO1, PCLO, ERBB4, PCCA, BTBD8, GALNT16, NEGR1, HSDL2, RORC, RHOD, MTHFD1, OLFM2, CTSG, IP6K3, NIPSNAP3B, KLHL30, GPC3, CACNB4, MYOM1, GALNT8, CLDN5, CCDC69, MGST3, FZD4, ESR1, BOLA1, RGS11, FABP9, PRKAA2, ANGPTL5, DEFB132, F10, TNNT3, STRIT1, RILP, CYP1A1, TSKU, VIPR2, FCGBP, KIAA1671, PPOX, NFE2L1, POU3F3, FAHD2B, PTGR1, SLC24A3, DGAT1, MPP7, LSS, ALDH1A1, KLHDC9, ENPP1, ALDOC, SLC1A5, SETMAR, ADGRB2, PPARGC1A, TNNC1, NPR2, NME5, PNMA6A, LEPR, RIMS1, CA4, DPT, MESP2, CAPN6, L2HGDH, KANK1, KRT19, PRIMA1, ZNF471, PRKG2, PLCB4, HPGDS, NIT1, EGFL7, SGCA, TMEM42, LIPE, TBC1D16, HEXD, TMT1A, GKAP1, BCS1L, GFRA1, PCDHB11, ZNF483, CFAP57, ZSCAN18, SYNE3, DNASE1, THPO, SERPINF2, LCAT, NQO1, SAA1, MS4A2, CLSTN2, SLC6A2, COL25A1, SERGEF, MAP3K20, CAT, KLF2, ENO3, SPRY1, CHP1, IRX6, RORB, SLC35G2, TTYH1, CDC42EP4, ACBD4, TMEM143, SLC25A10, PFKFB1, KHDRBS3, SYNPO, MOV10L1, PTGIS, SLC1A7, TMEM131L, DYDC2, PTPRF, ELANE, PRKAR2B, VWCE, CHRD, FBLN2, MAB21L1, ZNF664, MB, CITED4, HIBCH, LRRN4CL, ECRG4, TPSAB1, FBXO17, ZNF662
Column: DataSheet5.xlsx-Down_fat-ensembl_ID

Genes (1858): RGMA, KRT19, NMNAT3, HPGDS, TSPAN7, DNASE1, MPST, AKR1C3, PTPRT, PEBP4, KANK2, DBNDD1, DECR1, ZSCAN18, ESYT1, MEGF8, SGCA, INMT, KCNA4, PPDPFL, SIRT3, PTPN3, DMTN, GNAZ, TMEM88, CILP, TOB1, NME5, SPAAR, FNDC5, HID1, CHRD, CDKN2C, DCLK1, KLHL33, GPRIN2, AKR1E2, CAB39L, SLC24A3, IGFN1, FBXO31, PLPP3, DHRS12, MEST, GPR62, RNF150, ZBTB7C, DDX43, BMERB1, SLC2A11, ACOX1, MAPRE3, ABHD14A, TTC34, IRS2, EDN3, AKT2, MROH8, RASSF10, TPD52L1, XG, SLC7A10, FOXP2, PCARE, SPPL2B, NRG2, PHLPP1, LMO1, APOD, PCLO, AVPI1, FCGBP, SAXO4, LMF1, MSTO1, SYNPO2, TINCR, ALX1, OCEL1, CLDN2, CHIA, SMIM19, PCOLCE2, SLC25A33, ENPP3, DEFB124, PPL, DHPS, ESR1, KLHDC9, EPCAM, FAM228A, PPP1R16A, MMD, IQCN, STMN2, FMO2, SLC1A5, SRPK3, TFDP2, RPH3AL, ADRB2, REEP6, NRN1, ZSCAN31, CASQ2, SYN3, CYP39A1, ADH1C, FAM178B, RERGL, CCDC80, MYOM2, NCKIPSD, ARHGEF37, CLIC5, RGS22, DMPK, RNF212, TMT1A, FYCO1, ZNF470-DT, ANG, C6orf141, PTPRQ, AMIGO2, JADE1, NDRG2, STRIT1, SYNE2, SOD1, IRX6, PPM1L, MYOC, PLEKHG5, STARD9, PTGIS, NPY1R, CLMN, GADD45B, ABHD15, CLU, PLCXD1, SORBS1, FAM184A, KIF1C, FREM1, ITIH5, MAMDC2, SLC22A3, ATP1B2, AHNAK, PDZD4, MARK1, BCAP31, AMOT, TRIM45, BTBD8, AGT, PLEKHG6, PLSCR4, NMB, IGFBP5, OLFM2, MAP3K6, CACNA1A, FOXP4, PRDX2, CCL14, NPY5R, CRHBP, PPP1R9A, ERVFRD-1, ZNF117, CRAT, HAGH, KCNU1, RIMS1, ZNF835, EPB41L1, MAOB, MARCHF2, SPTBN2, KLB, EPB42, SH3D19, CYB5R3, WDR88, ISLR2, KIFC2, ENPP4, MYH11, FAXDC2, ARHGAP33, MESP2, LTC4S, PPP2R1B, FHL1, HHIP, COPG2, ACSF2, GPR158, GPC3, SREBF1, ACADL, MYCBP2, LONRF2, CA4, SSH3, YJEFN3, EPHB6, FST, SYT15, PLIN5, NFU1, NANOS1, THSD7B, KLF4, COL4A6, SIRT5, OXGR1, FAT2, NGFR, OR2A7, GRK3, MT1X, POU2AF3, CDH23, CALN1, ANXA3, CLCA2, ALDH1A1, TLR3, ADRA2C, MRAS, KRT222, LDHC, PNCK, TMBIM1, PDP2, FBLN2, MYL9, CPB1, TF, PCBD1, AGTR1, MFAP4, LGALS12, ASPA, NDNF, LEPR, CFAP70, BST2, PKD1L2, SCUBE1, CHL1, LTF, ATP9A, CGNL1, SLC29A4, TNNC1, SLC2A4, SLC1A7, TSKU, BOK, ABO, FGF16, HMCN2, TSGA10, NFIA, B4GAT1, SULT1A2, GATD1, SUCLG1, AACS, HMGN5, PNMA8B, CFD, GPRASP2, SMOC1, S100A10, PCYOX1, RHOD, SLC25A1, PLTP, SOX9, PXDC1, LHCGR, CCM2L, CORO2B, AHNAK2, ANKRD33B, ARHGEF5, SPTBN1, DLEC1, ABCA5, TSPAN8, PPP1R1A, TMEM37, SC5D, TMEM129, PLCE1, RGL3, WIPF3, DPT, ACYP2, EBF3, MEGF6, CRHR2, KLF8, HP, AMN, ZCCHC24, NUPR1, WSCD2, ANKRD46, ANKEF1, GASK1A, SLC4A4, ISOC1, DMGDH, MCOLN3, SYBU, SEC14L5, HMGCLL1, AQP8, ABCC6, RAPGEF3, MAL2, C2CD4C, DAPK2, ADPRHL1, ADAMTS15, CRY2, SYNM, ADRA1A, NUCB1, CCDC24, RDH10, CIDEA, CKMT2, SPRY1, TCF7L2, RXRA, PHKA2, DCAKD, HOXB4, FGFR2, PRPH, MCCC1, ANGPTL1, MET, PJVK, ALAD, AFF3, TMTC1, SRPX, INPP5K, SLC26A7, HMCES, D2HGDH, SLC16A7, MMP24OS, RHBDL1, GRTP1, LEKR1, GSDMB, SLITRK4, STX1B, CCDC92B, SIX1, STXBP1, PCDHB11, PICK1, FADS3, XPNPEP2, KLF2, ENO3, CFAP91, RERE, ALDH2, SYNPO, RPLP2, FAM53A, ACO1, SFTPD, RBPMS, HPSE2, RND2, HOXB7, CCDC106, HCAR1, ALDH4A1, CHRDL1, VAMP2, GRB14, RRAS, TPPP, TMEM80, WDR19, GSTM5, MOCS1, KCNIP2, CLDN11, CACNB4, NOL3, CIMIP6, MYO16, CAMK1, ADCY4, LRRC39, ACADS, NFIX, MGST1, MINDY1, NPC1L1, PGRMC2, KCNQ4, ADAMTSL4, SLC25A18, RAI2, DEPP1, PRKG2, TMC2, TRDN, KANK1, CD248, SESTD1, KBTBD3, PAPPA2, MT-CO2, MT-ATP6, MYO15B, FAHD2B, CNTFR, TMEM221, TNS1, FAM3A, ECHS1, PLPP1, PIK3IP1, ALDH1L1, ABCA2, ROM1, DDR1, ANKRD65, PDE9A, NYAP1, DEFB132, ZBTB4, SCGN, TMPRSS5, FGF8, PCK2, PALM, IFT122, PRKAA2, COX7A1, SNTA1, ZNF704, ACOT6, SLC22A12, REEP2, NPIPA5, DCST2, PLIN1, DHRS3, ZMAT1, TMEM42, MYEOV, TEF, LETMD1, PLXNB3, GREB1L, SPTBN4, FCN2, PRR36, TXLNG, BHMT2, CIMIP2B, MAP6, CDKN2B, PPP2R5A, HRC, CYP46A1, ST6GALNAC1, ADGRD1, CCDC183, NMT2, FGF9, POU5F1B, TPSAB1, CYP4X1, SOX13, RBP4, FOXO4, PROM2, NNAT, CAV2, DHCR7, MAP1LC3C, DNAH6, PHF24, F8, GPR153, DDTL, ZFYVE21, C8orf34, PNPLA7, CPA1, AOC2, SGCZ, SRCIN1, KANK4, LRP1, PDHA1, CIART, PLCD4, CD320, ERICH2, FDFT1, PYGL, CIRBP, LDHD, ASPH, JPH4, MAPT, MESP1, LYRM9, TXNIP, GAS2L2, CCDC178, CYP4F22, SVEP1, ZNF483, CDNF, OPRK1, STK39, RTN3, SFRP1, NMRK2, CES3, FBXW4, STRADB, EPS8L2, RHEX, MACROD2, SORBS2, HOOK2, FZD5, ZBTB16, PDK4, TCF23, TTLL7, SAA1, GABRB3, GRIN2C, SAA2, KRT8, SYNE3, NPAS3, ECI2, CNPPD1, CMTM8, EPHX1, MFGE8, P2RX6, EVA1C, RBMS3, NPFFR2, CALCOCO1, ORMDL3, SOS1, BIRC7, ASS1, OPRD1, CTSG, IP6K3, S100A13, VEGFD, HDHD3, NIPSNAP3B, SBSPON, CEBPA, LGI4, PCYT2, RNF125, EFHD1, BSG, PEX5, HSPA12A, VLDLR, ACBD4, HSD17B13, RAB3C, PCP4L1, ADCY2, SPTLC3, PRIMA1, NUDT8, EBF1, PACS2, MYEF2, PLEKHA4, SCN4A, ABCA9, SMOC2, OSR1, GPR146, HECTD3, NPR2, KAZALD1, GLYAT, G0S2, DCX, C17orf113, GDF5, PRX, FHIT, SERPINF2, COL25A1, MYL5, KLF15, LUZP2, CLDN10, DSG2, RGS9, TSPAN3, MAP7D2, CEACAM19, DEPTOR, LRRC2, FGF13, OBSL1, NEIL1, CLUH, EPB41L4A, FRMPD1, LRP3, MT-CYB, IFI44L, ATP1A2, MYO5C, ZNF471, KRTAP5-10, EHHADH, HSF4, PLEKHH1, IL11RA, NEK5, FAM89A, PDZD7, MROH2A, RIPPLY1, SOX15, EHD2, TIMP4, PLA2G6, MT-ND2, CYSRT1, CLCNKA, WTIP, RNF157, MUC20, ACHE, PYROXD2, PRDX6, ZNF703, M1AP, IGFBP6, ARVCF, AQP1, PCCA, PEX11A, PIGP, GPRC5A, MS4A2, MYL3, SLC35C1, DENND2C, PDE2A, THEM6, KIAA1671, OPTN, MMAB, PLEKHH3, SLC6A16, LRRN4CL, CLEC3B, GJC3, CAP2, DUSP22, SLC15A1, CES1, ZNF385C, RGN, SLC6A2, CYB5A, ANKRD13B, SOD3, LRP1B, ATP2B4, GARNL3, CCDC146, IDNK, SGK2, TPSB2, PFKFB1, C11orf71, TNMD, ALDOC, OSGIN1, PPARG, GPR88, IRX1, GPX3, CA3, C1GALT1C1L, PDE11A, MAPK8IP2, ARHGEF26, ALDH9A1, ANKRD35, SEMA4F, PARD3B, RUNX1T1, MAB21L1, GLP2R, EIF4E3, ARHGEF4, TGFBR2, MTFR1L, TDRD10, CLTCL1, GAMT, VWCE, TMEM131L, WFIKKN1, SCD, ACAT1, NUMBL, ZNRF3, STUM, TLCD2, FAM47E, PKP2, MT-ND4, GOLGA8M, UBE2D4, XAGE3, RAB40B, FZD9, ME1, ENDOU, SCNN1D, LPIN3, CECR2, NAALAD2, NAV3, CTIF, TMEM143, ATN1, RAMP2, THRA, IGSF1, MYMX, PLAAT5, PCK1, MB, PECR, SCN7A, ECHDC2, GNAI1, EXPH5, ANKRD40, EXOC3L4, ABCC2, TRPV1, ROBO3, SEMA3B, AKNAD1, TTPA, DHCR24, ACKR1, PGA5, POLR2E, MTARC1, GREM2, CNOT12, PARD6A, RNASE4, SCNN1B, LTBP4, RASD1, DTX1, NECAB3, COX4I2, ENTREP1, MACROD1, STOX1, PNMT, STYXL2, PPOX, RASL10B, HIBCH, MYCBPAP, KCNB1, TNS2, GABRA2, AGFG2, INSYN1, EMX2, TMOD1, CFAP263, MAPK10, RASL11A, GPR37, PHGDH, CCDC158, CD36, PEMT, MRAP2, BCL2, FAM181B, GATA2, PTCH1, MOV10L1, SEMA3E, ELOVL6, TCTA, ERN2, KIF21A, ACAA2, FGF22, PRXL2A, ENPP1, SNTG2, TCF7L1, ABCA8, CFAP57, PLLP, GPRASP1, SNX33, SIK2, PER1, TDRD5, CNGA1, ACSM5, ADAM22, TRARG1, SACK1F, SOWAHA, CS, ECM2, SKIDA1, CLEC4G, F10, MPZ, IL20RB, PRKAR2B, HADH, AP3S2, CACHD1, RRAS2, EML3, FIGN, TMEM25, ZNF385B, C7, AQP11, LARP6, CDC42EP4, GCSH, AIF1L, ZNF575, AGPAT2, AKAP12, TMC5, NTRK3, SLC6A8, NOXA1, DOCK11, ANGPT4, RAC3, L3MBTL1, ABLIM1, NUDT7, TRHDE, KATNAL2, CSF1, DBP, COX14, EPHX2, SLCO1C1, NQO1, EGFR, TM7SF2, LYNX1-SLURP2, CLSTN2, GPER1, GPD1L, ZNF396, CMBL, SLC36A2, IFI27, SMIM10, DTNA, ADGRB2, CEP170B, KLHL10, EXD3, TMEM52, ADRA2B, CAPN3, NPIPB2, CD300LG, TMEM175, LIPE, GLRB, GPX4, SLC27A2, AAMDC, TMEM178B, ACR, CHKB, TACR1, FRA10AC1, PCDH19, TSHR, AZGP1, GKAP1, AMOTL2, LAMB3, BIN1, PWWP3B, FGFBP3, AK4, THNSL2, SLC25A35, GPAM, TRIP10, MSX1, JUND, OSR2, DUSP4, TLE2, BCS1L, VIPR1, CABP1, WDR93, DYDC2, MMP15, DNAJB1, LEFTY2, TST, TMEM120B, PIR, ZNF540, NT5M, PHYHD1, FAM86B1, ELN, PLCB4, CGREF1, LYNX1, MT-CO3, ME3, CSAD, MZF1, USE1, GATA3, SLC25A4, CNFN, PGCKA1, FMOD, MXRA7, BLCAP, TUBG2, BTBD2, SLC25A25, ALDH6A1, AOX1, HOXC6, C19orf12, GPATCH11, PTPRF, THPO, PKP3, ASPNAT, SPTB, ADORA1, ACOT2, OPLAH, PODN, BCAR3, C1QTNF7, SH3BGRL2, TSPAN6, DMRTA1, SYCP1, HOXC4, HOXA2, ABCA3, ADRB1, LPIN1, MAN1C1, CCDC68, C3, TCEA3, RTN4RL1, KLF14, GRIK2, CNR1, FAM228B, SEC31B, SLC14A2, HSPB8, SNCG, PEX14, CUTC, INCA1, RNF208, SLC16A14, CAVIN2, SOX6, MYOM1, ROPN1, PRDM11, ABCD2, HSD17B8, C1QTNF1, ZNF541, MCAM, PAIP2B, ACSS3, FABP9, NUDT14, CDO1, ANKFN1, ECHDC1, GLYCTK, HOGA1, CLDN5, KANK3, MPL, SORT1, FNDC4, LMOD1, ABCA6, MYZAP, FBXO17, MYL2, DGAT1, SUN1, TPO, GALNT8, TRIM55, FPGT-TNNI3K, CMA1, RGS6, HOXA7, TTLL10, DBI, ADH1B, GCDH, AVPR2, AKR1C2, ITSN1, NOVA1, EEPD1, RHOXF1, CD81, APMAP, IL17RE, GIPC2, SLC27A1, AQP7B, AR, ENTPD2, MKNK2, TBC1D16, BTD, SELENBP1, PARP3, GPRC5B, FXYD1, ARHGDIG, SLC25A27, PDE8B, KLHL25, PROKR1, LMO3, TMIE, HLF, CABLES1, CAT, PNPLA3, AOC3, PNMA3, PLEKHA6, MTERF2, EPB41L4B, CEP126, ALDH3A1, EIF5B, FITM2, HEXD, NMUR1, BDH1, DMRT2, TNXB, PTH2R, PDZD2, SCNN1A, MPC2, ARL2, UVRAG, ISM1, NXPH3, MAP4, GPR17, CXCL14, AGXT, ADGRL1, LAMB2, HACD2, NUBPL, PROK1, SLC16A2, PHKG1, PMM1, ANGPTL8, TRABD2A, FGFRL1, MRGPRX2, DHODH, AADAC, ZCWPW1, ATPAF1, LDOC1, TBL1Y, CYP1A2, SYNGR1, CAV1, USHBP1, MLIP, KHDRBS3, PRPF40B, LRFN4, CITED4, SYP, GSN, TNRC6C, LRRC1, MAS1L, RET, GABRE, NAALADL2, IRX5, ADGRG4, RCVRN, GLB1L2, PKP1, CCDC85A, RYR3, HK2, POLI, TMEM178A, STBD1, MYH3, SLC25A21, POLN, HSPB7, FABP4, ELMOD3, ADHFE1, SLC35F1, CIDEC, PLXNB1, CADM2, SLC35G2, RORC, ADSS1, LDHB, HOXD3, PNPLA2, DCXR, BOLA1, LIMS2, GPLD1, TMEM100, DMD, PC, PLA2G5, TMEM135, C14orf180, MAMDC4, CBLN1, PLAAT3, PLA1A, PRR5, HOXA3, LVRN, MAGI2, CD99L2, THRSP, DNASE1L3, DDR2, FZD4, NPRL3, CPA2, SLC25A42, CCDC69, WNT11, SYDE2, PCDH9, CBR3, PLCD3, ABLIM3, PATJ, ATP6V0E2, SPTAN1, JHY, ANK2, MYO1H, POU3F3, EHBP1, MTHFD1, FBXO44, LILRB5, CDH20, MT-ND6, HEPACAM, SNED1, ANKRD53, NRIP2, TOM1L2, BPIFB2, CACNA2D1, MPPED2, SLC25A23, ESR2, SORBS3, PGR, BEND7, TCF15, HSPB6, GFOD1, SLC2A4RG, FAM149A, DDAH2, SPX, FRMD1, TKT, LRRC75B, FASN, MOGAT1, AASS, CASKIN2, CAPS2, TSTD1, PHOSPHO2, ALS2CL, MVD, CIMAP1C, SSTR1, ATOSA, NATD1, DRC3, CIB2, GPT, BAIAP3, CBX7, LIMCH1, NLGN1, NMNAT2, MT-ND1, ZDHHC11, ZDHHC11B, CRACR2B, PRELP, LDAF1, FFAR4, FAM234A, HOXB6, PLD5, DDHD2, PLEKHH2, TYSND1, NFE2L1, SPAG16, COQ8A, AQP4, CNTN2, RAET1G, PIGZ, PTGER3, PHYHIP, EZH1, LRP5, LRRTM2, ENPP2, P2RY12, FN3K, RTL9, TUBB2A, GSE1, NR1D1, HSBP1L1, SCUBE2, RDH5, TMEM220, ARHGEF40, NOSTRIN, SPACA9, CLVS1, TRABD2B, ZNF514, FGF14, THBS4, PNMA6A, NCAM2, RHCG, MYRIP, ABCA10, AMY2B, PDE3B, GSTM2, DHDDS, PRCD, KLHL30, GPT2, TSKS, ACOX2, PBX1, HOXB5, CD200R1, FITM1, ZNF423, ID4, ZNF311, TBX5, F13A1, HDAC11, EFCC1, PAX3, CHP1, APOL6, SLC60A1, HSDL2, ADRA1B, MT-ATP8, CDH12, TMEM38A, SLC16A11, DHRS11, ITGB1BP1, LSR, MPIG6B, AQP7, PLA2G2A, TMEM225B, CSPG4, MYO1C, HABP4, ALDH5A1, RGS11, ELOVL5, EIF4EBP2, PHF7, FAAH, AKR1C1, USP30, BMP4, PLD6, MECR, TBC1D13, DGAT2, MATN2, RIMS4, BCAM, IQSEC3, GDPD5, GDF10, RADIL, BCL2L13, CITED2, TBX15, SLIT3, TBC1D17, NR0B1, NXNL1, BAIAP2L1, CALB2, PPARGC1A, RBPMS2, ECHDC3, STS, SPDYE3, BPHL, SLC17A7, MDH1, ACOT1, VPS37D, SERPING1, LRRC51, CYP11A1, MAP1LC3A, PGM1, SCARB1, PLCD1, TCAP, LRATD2, MAPK4, ITGB4, GALNT13, SETMAR, LYVE1, MAOA, MKX, LINC02798, EVPL, SH3RF2, SLC19A3, ABCC11, ACACB, BCKDHB, CTF1, NEDD4L, FSTL3, MACIR, PRR15, HOXA10, FAM13A, SMAD6, ZNF135, SERPINA5, ZMYND12, COBLL1, TLCD4, SLC29A1, NTRK2, TLE1, GABARAPL1, CCL28, NEBL, ADAMTS13, LMX1A, TIMP3, LIFR, HIRIP3, FREM2, PTCH2, TENM1, UGP2, CARD10, SCAI, FAM107A, ELAPOR2, HIF3A, CCNP, MPV17L, EPM2A, MGP, PLIN4, AIG1, HSPB3, CRABP1, GLI4, RIMS2, SLC15A5, SLC29A2, DNAI7, ABCB11, RHOB, ABHD12B, AIFM2, NUDT6, AGBL4, CTTNBP2, SMDT1, FAM180B, CYP1A1, SHMT1, CMYA5, HSPA12B, C1QTNF9, CDKN1C, LPL, L2HGDH, CCDC92, HRCT1, ADISSP, CNKSR2, CYBRD1, EFCAB12, EYA2, CAPN8, SP5, STAT5A, PI16, GRM7, SPMIP6, CES4A, FAM240C, ASAP3, ZER1, HSPA1B, RETSAT, VSIG10, ROBO2, BANK1, MAP3K20, NR3C2, NRBP2, CAPN6, WWOX, PLXNA4, RBP7, ACSS2, IL12RB2, GABPB2, PEBP1, TMEM132C, DKK4, PHLDA3, MTIF3, CORO6, GGT7, C6orf52, TMEM53, BTNL9, SLC14A1, UBE2L5, MAP7, TPRG1, APOL3, THYN1, LCN10, GYPC, BEND5, TMEM8B, GPR12, MT-ND3, GFRA1, PBLD, TMEM35A, TRIM6, ACVR1C, ZFP2, CADM4, SMIM10L2A, PPP1R14A, CATSPERG, HOXB3, LAMA3, SLC34A2, ABHD14B, AFF2, PER3, DYNLL2, HIBADH, ZNF358, ZNF219, TTC28, CCDC17, ADIPOR2, ECH1, CCER2, ELOVL7, GYG2, RPS6KL1, NPR3, MTURN, SEMA6A, SCRN2, PLAC9, IGSF8, GPD1, CD151, NEGR1, BTC, SUOX, PALMD, HOXA5, ZNF662, GVQW3, GALNT16, CYP2A6, PYGM, TECR, REEP1, MGST3, SERPINF1, TTC39A, ITPK1, LRIG1, MRPL2, ATP8B4, TYRO3, RNF112, HOXB2, FRS3, SOBP, TNNT3, ERBB4, ADAM33, ATOH8, CDHR3, OTUD7B, EFNA5, CLDND2, TPRG1L, DNAJB2, ANKRD29, RXRG, ACSL1, DOCK6, TNNC2, IGSF9B, ACKR2, POMZP3, PLEKHF1, PTGR1, PRKN, SLC27A3, TINAGL1, KRTCAP2, IMMP2L, ICA1, SSC4D, ATP6V1C2, SEMA3G, CYP4F12, KRTCAP3, ATP23, GCHFR, GPBAR1, VEGFB, LEP, CATSPER2, PEX11G, KCNAB1, FGF10, TUBB2B, LONRF1, LCAT, TOB2, WASF3, SNX21, ANGPTL5, ALKAL2, EMC3, CAVIN1, SHISA6, COA8, JUN, BTBD6, ZNF205, NECAB1, ANKDD1A, H2AJ, ZFPM2, C1orf115, PERP, KLHL31, MAN2A2, PPP1R1B, FAH, ALDH3A2, C16orf89, CLMP, MISP3, KRT77, ARHGEF15, OR2W3, ARHGEF16, CBY1, OSCP1, ITGA7, ZNF664, FBXO27, PPP1R36, CASZ1, CERS4, NIT1, BOC, ETFB, HEBP2, MLXIPL, AKAP1, DLG2, PAAF1, NFIC, PRRT4, ECRG4, EGFL7, SHISA3, MPP7, PELI3, SRL, MMP27, SYN2, NTN4, GALT, RFNG, CYP19A1, PGM5, ADCYAP1R1, POLR3GL, HBA1, MTARC2, TSPAN1, CRLF1, TSC22D3, DECR2, NHERF2, MLPH, FRY, VIPR2, SEL1L2, CTSF, DNAH9, S100B, S100A1, PDK2, ANKRD24, HFM1, CHPT1, HOXC8, RBM24, POLR2L, PODXL2, MFAP5, ZIC4, MEOX2, FZD8, PEX19, LTBP3, HYKK, GRIN2B, FAHD2A, PKDCC, C1orf56, NDUFS7, SEMA3A, TLN2, PJA1, FRZB, ACACA, LHFPL6, STPG1, KLHDC7A, AMIGO1, CLYBL, POLR2I, QDPR, DYNLRB2, SGCG, LGALS3BP, PHYH, MYH14, RELN, PTPN20, CYP4B1, FOXI2, HES5, C16orf86, SPATA9, LRRC34, TACC2, ETNK2, HAPLN2, RMND5B, ACOT4, SLC25A51, LRRN3, VIT, SPDEF, CCDC107, LSS, HDDC3, GHR, ELANE, KRT79, MYH7B, MGLL, KCNK15, BCAT2, FGFBP2, CRYAB, TGFBR3, CSPG5, SLC25A10, GNAL, SERGEF, MMP28, RIDA, OSBPL1A, DHRS1, PBXIP1, TTYH1, NPR1, CHADL, C1QTNF4, HACL1, MYORG, GPIHBP1, LRRTM3, CLCN4, TFF3, ABHD1, BMP3, C22orf39, NACAD, WFS1, EFEMP1, ADIPOQ, DES, IZUMO4, PPIP5K1, RILP, LRRN2, YBX2, SCTR, CX3CL1, FBLN5, BMPER, TMEM120A, ADAM32, C15orf61, C2CD2, LYSMD4, ETFDH, GPI, NKAPL, TK2, SLC7A4, THRB, PHKA1, INF2, USP18, ADCY5, MAP7D3, NFIB, ZDHHC15, IGF1, TESK1, RORB, ANO3, ADCY6, C3orf18, ARHGAP20, VKORC1L1, PTPRS, FGF18, IL17D, PLCXD3
Column: DataSheet5.xlsx-Down_fat-symbol

Paper: PMC12620202 (part 5 of 5)
